Paper: PMC9837178
Source: Rummagene, which extracts columns of genes from supplementary tables. Genes are given as human symbols even where the study used another organism, and not in the table's order.

Column: 13353_2022_Article_745.nxml--No
Caption: hence, we have used the lowest annealing temperature (55 °C) for all combinations (Table. **3**)  Reaction conditions for developed combinations of multiplex PCRC1C2C3C4C5C6C7C8C9C10C11C12C13
Genes (9): C12orf57, C2, C3, C4A, C5, C6, C7, C9, SUPT20H
